Paper: PMC9130636
Source: Rummagene, which extracts columns of genes from supplementary tables. Genes are given as human symbols even where the study used another organism, and not in the table's order.

Column: mmc2.xlsx-Decidua_3GEX-Unnamed_6
Caption: clusters (Figure 2 A). Cluster annotations were derived from differential marker analysis (Figure 2B; **Table S2**)  Table S2. Cohort characteristics, related to Figures 1, 2, 3, 4, and 5
Genes (245): CPVL, CD7, XCL1, MAF, TKT, MKI67, CCL5, RPS11, TNFRSF4, HLA-DRB5, FGFBP2, TUBB, CORO1A, TYMS, TUBA4A, GZMA, UBE2C, SRSF7, TPX2, TUBA1B, MS4A1, RPS23, GPNMB, UBC, GZMH, LDHB, TXN, TNFRSF13C, TIMP1, RPS27A, NKG7, ASPM, KRT86, CD247, CST7, CTSW, PSAP, RPL13A, FN1, H2AZ1, CD74, COXFA4L3, HSP90AA1, CCR7, RUNX3, NCOR2, CSF3R, CRIP1, SLC25A37, TBC1D4, CD79A, EREG, HLA-DMB, CLIC3, PRF1, CD1C, MATK, FABP5, BCL11B, FOXP3, IFITM3, LEPROTL1, TSPO, DNAJA4, SARAF, CD3E, ZFAND2A, SPOCK2, STMN1, HSP90AB1, DUSP6, KRT81, ACTB, SYNE2, CCL4L2, RPSA, RPS29, JCHAIN, S100A8, TNFRSF9, CD52, HSPH1, CTSD, GZMK, IER3, PIK3R1, TSC22D3, RPS12, RANBP1, CD3G, HSPA6, ARID5B, CCL3L1, UBE2S, RALGPS2, LST1, RPS3, IFNG, PLIN2, SPON2, DUT, LY9, CSTA, GPR183, CLEC10A, CTSS, AREG, GZMM, BATF, DUSP4, YPEL5, PCNA, BANK1, HLA-DMA, S100A12, FCGR3A, CCL3, FTL, IL32, HMGB1, RPS5, CORO1B, RPS15A, AFF3, RPL18A, CD160, IL7R, HLA-DQA1, SERPINB1, LTB, C1orf54, ARL4C, RRM2, KLRB1, IFITM2, TOP2A, DOK2, HLA-DPB1, BTG2, CXCR4, CD2, CACYBP, JUND, HLA-DQB1, NUSAP1, CD300E, NUCKS1, CD69, CKS1B, PPP2R5C, H2AZ2, KLRC1, CRTAM, HLA-DRB1, GZMB, LIME1, ISG15, CENPF, TMSB10, RPL10A, DUSP2, IL2RA, CD79B, DNAJB1, CD37, HOPX, C1QA, HSPA1B, S100A9, SLC11A1, SMC4, CXCL3, LYZ, FCER1A, FCN1, HSPA1A, SPP1, C1QC, ZFP36L2, HSPE1, RPS26, SOD1, CMC1, IGFBP2, CTSB, OLR1, THBS1, APOBEC3A, XCL2, RPS8, HLA-DQA2, FCGR2B, UBB, CSF2RA, VCAN, PCLAF, STK17A, SNX3, HSPA8, LGALS2, APOE, ICOS, HMGB2, IL2RB, H4C3, NR4A3, CD27, IL2RG, CTSC, HSPD1, APOC1, ATP2B1, RPL5, DNAJA1, RPS27, ID3, S100A4, IL1B, TNFRSF18, KLRD1, GNLY, CD3D, TREM1, NPC2, DEK, CXCL8, SGK1, CST3, GADD45A, EEF1B2, SERPINB2, C1QB, HMGN2, JUN, CTLA4, HLA-DPA1, EEF1G, PTTG1, PPA1, HLA-DRA, RPS18, TIGIT, APOBEC3G, NR4A2, S100A6

Column: mmc4.xlsx-Sheet1-Unnamed_6
Caption: T cell clusters in addition to a naive cluster (Figure 4B; Tables S3 and **S4**)  Table S4. Gene markers for single-cell clusters identified using 5′ TCR/gene-expression analysis in the decidua, related to Figures 4 and 5
Genes (222): SFXN1, KLRG1, TOB1, NDFIP1, TUBA1B, ACTG1, EIF1, CD55, CCR7, S100A4, MT-ND4, NR4A2, HERPUD1, CFL1, RGS1, RPL37, ATP5F1E, RPL10A, RPL39, TAGLN2, HLA-DPB1, CD69, PPP1CA, ZC3HAV1, GZMB, CCNL1, H3-3B, RNF213, OASL, RPS28, CYBA, PFN1, PTGDS, KLF6, ACTB, EEF1G, TUBA4A, HLA-DRB1, TNFRSF4, HCST, FXYD5, GZMK, CCR6, PRF1, GZMA, SLC7A5, H4C3, RPL13, IER2, RPS21, LDHA, CALM1, CMC1, BTG1, RPL35A, TSC22D3, RPL21, RGCC, MT-ND6, LTB, RNF19A, MT-ND2, SAT1, DUSP2, CD52, RPL5, AHNAK, RPL9, DDIT4, MAP3K8, RPS5, TMSB4X, PTGER4, SRGN, CCL4, LEF1, ETV3, CST7, KLRD1, HSPA5, RPL19, RPL22, CCL5, CCL4L2, FOS, FOXP1, UCP2, SRRM2, EFHD2, SELL, GATA3, ZNF683, SH3BGRL3, EEF1B2, MT-CO3, HLA-DPA1, HMGN2, CORO1A, MT-ATP6, PPP1R15A, MT-ATP8, HLA-DRA, S100A6, FGFBP2, PMAIP1, FTH1, CDKN1A, IFIT3, TIMP1, PDE4D, RPL4, GZMH, DNAJB6, FCGR3A, EZR, CEBPD, HLA-DRB5, RPL11, NFKBIA, PRDM1, COTL1, NFKBIZ, SARAF, B2M, ZFP36, IFITM3, GZMM, DDX3X, CAMK4, RPS13, RAPGEF6, CTSW, RPS23, MT-CYB, PTPRC, RPS12, MYL12A, MT-ND3, JUNB, BHLHE40, KLRB1, SPOCK2, RPL18, RPL12, PRRC2C, PLP2, CLIC1, HOPX, LSP1, TXNIP, MT-ND1, HMGB2, GNLY, MT-CO2, LGALS1, IL6ST, IL7R, MT-CO1, CD99, PELI1, RPS6, CCL3, MT-ND5, ID2, EML4, TPT1, IL32, RPS3A, RPL34, IFIT2, SF1, CD8B, LDHB, NOSIP, ERN1, TNFAIP3, ANXA1, RPS14, RPL32, TYROBP, CRIP1, YPEL5, STMN1, HLA-C, VIM, MAL, AQP3, ITGB1, DSTN, NCR3, PDE3B, RPL7, DDX17, SRSF7, IFITM2, JUN, IFIH1, RPS8, GPR183, UBC, SNX9, LMNA, CD8A, RPS18, SAMSN1, SPON2, ZFP36L2, RPLP1, S100A10, DUSP1, CD74, TNF, MT-ND4L, CXCR4, NFKB1, MT2A, ARL4C, NKG7, FUS, IFNG, HNRNPA2B1, GAPDH

Column: mmc3.xlsx-Sheet1-Unnamed_6
Caption: identified 10 memory T cell clusters in addition to a naive cluster (Figure 4B; **Tables S3**)  Table S3. Gene markers for single-cell clusters identified using 3′ gene expression analysis, related to Figure 2
Genes (247): GK, NEU1, H1-5, DNAJA1, TNFRSF18, MT-ATP8, ID3, BATF, MT-CO3, IFI6, MT-ND5, DDIT4, HLA-DRA, KLF10, H4C3, NFKB1, KLRB1, IKZF2, HSPB1, HLA-DPB1, RHOB, MT-ND2, TNFRSF4, MT-ATP6, SMC4, FAS, IL6ST, TNFAIP3, IFITM3, SELL, MT-ND1, ITM2C, TENT5C, ATF3, GAPDH, CRIP1, GADD45B, JUN, ID2, STIP1, MT-CO2, ABLIM1, DUSP4, CX3CR1, CD74, HSPA1B, PELI1, CD55, FCRL6, ENO1, HSPA8, H4C6, PRSS23, UBB, HLA-DQA1, PCLAF, H3C2, FOSB, LAYN, STAM, DEK, HCST, GLIPR2, CCR8, CD8B, NCR3, KLRK1, LITAF, MCM7, CCL4, ISG15, SPRY2, DUSP1, IL2RB, DNAJB4, FXYD2, GADD45A, TYMS, CD7, KLRC1, TNFSF9, S100A10, CDC42EP3, KLRC2, CARD16, IFNG, NUSAP1, CD70, LYST, BAG3, NDFIP1, ZNF683, HLA-DRB1, TIGIT, ADGRG1, H1-4, AOAH, EGR1, CD63, TUBA1B, MKI67, MT-ND3, MYADM, PTGES3, CAPG, PHLDA1, PFKFB3, CTSC, ASPM, MT2A, S100A4, FUS, HSPD1, PATL2, NAMPT, TUBB, CRTAM, HOPX, H1-2, MT-ND6, FOS, BHLHE40, CCR7, SYNE1, RGS16, GZMA, DNAJB1, CTSW, AHSA1, TUBA4A, S100A6, ZFAND2A, GNA15, LAIR2, IFI27, PLEK, HLA-DRB5, HSPH1, ARID5B, FOXP3, RRM2, HSPA1A, C1orf21, XCL1, TNF, GPR183, CREM, GNLY, LGALS1, H3C10, CD8A, GZMB, CTSA, FOXP1, ANXA1, GZMK, DUT, BACH2, CCL3, MAP3K8, FRMD4B, MT-CYB, RGCC, COTL1, KLRD1, PCNA, CTLA4, LMNA, TNFRSF9, CAMK4, CCL4L2, KLRG1, MAFF, HSPE1, IL32, HMGB2, PRF1, MAML2, FLNA, HSPA6, H2AC16, TNFRSF1B, CDKN1A, PDE4D, NKG7, CACYBP, LEF1, SPON2, FGFBP2, HMGN2, TBC1D4, IL2RA, SPATS2L, IL7R, ERN1, CENPF, GZMH, ADAM19, HLA-DQB1, TYROBP, ZFP36, SAMSN1, SH3BGRL3, PPP1R15A, XCL2, NFKBIA, FTH1, NR4A2, S100A11, TMPO, CSF1, H2AZ1, IFITM2, HMGB1, HLA-DPA1, MT-ND4L, PIK3R1, PDE3B, MT-ND4, ZFP36L2, HSP90AA1, UBC, FCGR3A, USP3, SF1, LGALS3, TGFBR3, DNAJB6, APOBEC3G, ZEB2, TPX2, TOB1, STMN1, C12orf75, VIM, TOP2A, ICOS, CXCR3, HSP90AB1, ACTB, CST7, DUSP5, SERINC5, DNAJA4, IFI44L, TIMP1, CCL5
